Paper: PMC7127588
Source: Rummagene, which extracts columns of genes from supplementary tables. Genes are given as human symbols even where the study used another organism, and not in the table's order.

Column: main.nxml--Genes
Caption: of target genes and a control gene by RNA interference (RNAi) are shown in **Table 3**  Effects of the silencing of the target and control genes on transcriptional levels of HBV S and X genes in two-cell embryosCSH2PCBD2EIF4G2PSG4TTNESRRG
Genes (7): CSH2 EIF4G2 ESRRG GAPDH PCBD2 PSG4 TTN

Column: main.nxml--Homologous_genes; main.nxml--Host_genes
Genes (5): EIF4G1 ESRRG PCBD1 PSG5 TTN

Column: mmc1.docx-0-Host_gene
Genes (6): CSH2 EIF4G2 ESRRG PCBD2 PSG4 TTN
